Paper: PMC12474910
Source: Rummagene, which extracts columns of genes from supplementary tables. Genes are given as human symbols even where the study used another organism, and not in the table's order.

Column: 41467_2025_63325_MOESM1_ESM.pdf-22-Unnamed_2
Genes (5): CSF1, IL17F, IL7, LTA, TNF

Column: 41467_2025_63325_MOESM1_ESM.pdf-22-Unnamed_3
Genes (5): IL10, IL13, IL17A, MMP12, TNFSF10

Column: 41467_2025_63325_MOESM1_ESM.pdf-24-IL15
Genes (7): CCL13, CCL2, CXCL10, CXCL9, IL17F, IL33, TNFSF12

Column: 41467_2025_63325_MOESM1_ESM.pdf-25-IL17F
Genes (14): CCL11, CCL13, CCL8, CSF1, CXCL10, FLT3LG, HGF, IL15, IL18, IL1B, IL33, IL7, MMP1, TGFA
